Gene lists read by software from the paper's tables and supplementary files (Rummagene). Names were converted to human gene symbols, whatever the organism studied; row order is not kept.

Genes (20): CXCR3 CD209 CD8A CCR6 CCR4 CD80 NCAM1 KLRB1 CD19 CD27 CD33 CD4 FCGR3B SELL CD38 IL3RA CCR7 IL7R CD14 THBD
Column: v1.xml-Table_1-Marker

Paper: PMC5725254
